Source: Rummagene, which extracts columns of genes from supplementary tables. Genes are given as human symbols even where the study used another organism, and not in the table's order.

Genes (306): A2M, ABL1, ADCY5, AGPAT2, AGTR1, AIFM1, AKT1, APEX1, APOC3, APOE, APP, APTX, AR, ARHGAP1, ATF2, ATM, ATP5PO, ATR, BAK1, BAX, BCL2, BDNF, BLM, BMAL1, BMI1, BRCA1, BRCA2, BSCL2, BUB1B, BUB3, C1QA, CACNA1A, CAT, CCN2, CCNA2, CDC42, CDK1, CDK7, CDKN1A, CDKN2A, CDKN2B, CEBPA, CEBPB, CETP, CHEK2, CISD2, CLOCK, CLU, CNR1, COQ7, CREB1, CREBBP, CSNK1E, CTF1, CTNNB1, DBN1, DDIT3, DGAT1, DLL3, E2F1, EEF1A1, EEF1E1, EEF2, EFEMP1, EGF, EGFR, EGR1, EIF5A2, ELN, EMD, EP300, EPOR, EPS8, ERBB2, ERCC1, ERCC2, ERCC3, ERCC4, ERCC5, ERCC6, ERCC8, ESR1, FAS, FEN1, FGF21, FGF23, FGFR1, FLT1, FOS, FOXM1, FOXO1, FOXO3, FOXO4, GCLC, GCLM, GDF11, GH1, GHR, GHRH, GHRHR, GPX1, GPX4, GRB2, GRN, GSK3A, GSK3B, GSR, GSS, GSTA4, GSTP1, GTF2H2, H2AX, HBP1, HDAC1, HDAC2, HDAC3, HELLS, HESX1, HIC1, HIF1A, HMGB1, HMGB2, HOXB7, HOXC4, HRAS, HSF1, HSP90AA1, HSPA1A, HSPA1B, HSPA8, HSPA9, HSPD1, HTRA2, HTT, IFNB1, IGF1, IGF1R, IGF2, IGFBP2, IGFBP3, IKBKB, IL2, IL2RG, IL6, IL7, IL7R, INS, INSR, IRS1, IRS2, JAK2, JUN, JUND, KCNA3, KL, LEP, LEPR, LMNA, LMNB1, LRP2, MAP3K5, MAPK14, MAPK3, MAPK8, MAPK9, MAPT, MAX, MDM2, MED1, MIF, MLH1, MSRA, MT-CO1, MT1E, MTOR, MXD1, MXI1, MYC, NBN, NCOR1, NCOR2, NFE2L1, NFE2L2, NFKB1, NFKB2, NFKBIA, NGF, NGFR, NOG, NR3C1, NRG1, NUDT1, PAPPA, PARP1, PCK1, PCMT1, PCNA, PDGFB, PDGFRA, PDGFRB, PDPK1, PEX5, PIK3CA, PIK3CB, PIK3R1, PIN1, PLAU, PLCG2, PMCH, PML, POLA1, POLB, POLD1, POLG, PON1, POU1F1, PPARA, PPARG, PPARGC1A, PPM1D, PPP1CA, PRDX1, PRKCA, PRKCD, PRKDC, PROP1, PSEN1, PTEN, PTGS2, PTK2, PTK2B, PTPN1, PTPN11, PYCR1, RAD51, RAD52, RAE1, RB1, RECQL4, RELA, RET, RGN, RICTOR, RPA1, S100B, SDHC, SERPINE1, SHC1, SIN3A, SIRT1, SIRT3, SIRT6, SIRT7, SLC13A1, SNCG, SOCS2, SOD1, SOD2, SP1, SPRTN, SQSTM1, SST, SSTR3, STAT3, STAT5A, STAT5B, STK11, STUB1, SUMO1, SUN1, TAF1, TBP, TCF3, TERF1, TERF2, TERT, TFAP2A, TFDP1, TGFB1, TNF, TOP1, TOP2A, TOP2B, TOP3B, TP53, TP53BP1, TP63, TP73, TPP2, TRAP1, TRPV1, TXN, UBB, UBE2I, UCHL1, UCP1, UCP2, UCP3, VCP, VEGFA, WRN, XPA, XRCC5, XRCC6, YWHAZ, ZMPSTE24
Column: 9142903.f1.docx-0-Supplementary_Table_1_Three_hundred_seven_genes_related_to_aging_1
Caption: Supplementary Table 1: three hundred seven genes related to aging  Click here for additional data file

Paper: PMC9578794
